Paper: PMC13147927
Source: Rummagene, which extracts columns of genes from supplementary tables. Genes are given as human symbols even where the study used another organism, and not in the table's order.

Column: v1.xml-Table_1-Gene_Name
Genes (11): XDH, GPX4, NOX1, SOD2, G6PC1, PCK1, GSR, SOD1, ACTB, GPX1, CAT

Column: v1.xml-Table_2-Unnamed_1
Genes (8): GPX4, MT2A, PINK1, MFN2, SOD2, TOMM20, PCK1, G6PC1
